Gene lists read by software from the paper's tables and supplementary files (Rummagene). Names were converted to human gene symbols, whatever the organism studied; row order is not kept.

Genes (20): RAB1B, HBB, HSPE1, ATP5F1B, XRCC6, ATP1A1, SET, TUBB, TUBB4B, RAB8B, RAB10, SSBP1, DHCR7, STOML2, RPS3, XRCC5, ICAM1, SLC25A3, ATP5F1D, PPP1CB
Column: 42003_2024_7028_MOESM1_ESM.pdf-1-Protein

Paper: PMC11484875
